Paper: PMC12174737
Gene lists read by software from the paper's tables and supplementary files (Rummagene). Names were converted to human gene symbols, whatever the organism studied; row order is not kept.

Column: ANA-98-4.nxml-TABLE_3-Cytokines
Genes (44): CCL11 CCL13 CCL19 CCL2 CCL3 CCL4 CCL7 CCL8 CSF1 CSF2 CSF3 CXCL10 CXCL11 CXCL12 CXCL8 CXCL9 EGF FLT3LG HGF IFNG IL10 IL13 IL15 IL17A IL17C IL17F IL18 IL2 IL27 IL33 IL4 IL6 IL7 LTA MMP1 MMP12 OLR1 OSM TGFA TNF TNFSF10 TNFSF12 TSLP VEGFA

Column: ANA-98-4-s005.docx-0-CCH
Genes (16): CCL11 CCL4 CCL7 CSF3 CXCL10 CXCL11 CXCL9 EGF HGF IL10 IL13 IL2 IL4 MMP12 OSM TNFSF12

Column: ANA-98-4-s003.docx-0-
Genes (16): CCL4 CCL7 CXCL10 CXCL11 CXCL9 EGF HGF IL10 IL13 IL2 IL4 IL6 MMP12 OSM TGFA TNFSF12

Column: ANA-98-4-s004.docx-0-ECH_bout_versus_remission
Genes (5): CCL13 CXCL12 CXCL8 IL7 VEGFA
